Gene lists read by software from the paper's tables and supplementary files (Rummagene). Names were converted to human gene symbols, whatever the organism studied; row order is not kept.

Genes (5): POU2F3, KLF4, MUC2, LGR5, CTNNB1
Column: Table3.xlsx-Sheet1-Unnamed_1

Genes (56): COQ8A, TXNDC16, AMOTL2, STARD6, NRBP2, GGNBP2, FXR1, MTMR9, PNN, PDK4, PKN2, ARNT, OSBPL8, GATAD2B, ABCD3, WWC3, ZFAND5, CTH, CAMTA1, CSPP1, LDHA, KIAA0408, LPO, AADACL3, CPEB2, KLF4, GLG1, RGS2, DNAJB5, HSD17B7, FBN2, APLP2, CRK, MAP1LC3B, JMY, DSEL, MCL1, PIK3R1, TXLNA, PJA2, TMEM86A, TINF2, LYSMD3, CPEB4, PCMTD2, EDEM1, ZZZ3, TMED3, IL22RA1, CD69, LMBR1L, OTX2, CYP4V2, AARS1, LEMD3, CDC50A
Column: Table11.xlsx-bioinformatic_target_prediction-Supplementary_Table_S11_Bovine_and_ovine_bioinformatic_target_prediction_datasets_for_Hco-miR-5352_and_expression_from_ovine_abomasal_RNAseq

Paper: PMC11983496
